Paper: PMC4495640
Source: Rummagene, which extracts columns of genes from supplementary tables. Genes are given as human symbols even where the study used another organism, and not in the table's order.

Column: 12931_2015_242_MOESM1_ESM.docx-0-Primary_Antibody_human
Genes (9): FGFR4 ACTA2 FGF1 FGF7 FGFR2 FGF10 FGFR3 PCNA FGFR1

Column: 12931_2015_242_MOESM1_ESM.docx-1-Human_Primers
Genes (7): ACTA2 FGF1 FGFR4 FGF7 FGFR3 FGF10 COL1A1

Column: 12931_2015_242_MOESM1_ESM.docx-2-Primary_Antibody_human
Genes (6): FGFR4 FGFR1 FGF1 FGFR2 KRT5 FGFR3
